Gene lists read by software from the paper's tables and supplementary files (Rummagene). Names were converted to human gene symbols, whatever the organism studied; row order is not kept.

Genes (318): ABCA1 ABCA7 ABCB11 ACP5 ACSF2 ADAM11 ADAMTS15 ADAMTS20 ADAMTSL4 ADGRA2 ADORA2A AICDA AKR1C3 ALS2CL ANGPT4 ANKRD37 ANXA10 AOC1 ARHGAP28 ARHGAP40 ARHGAP6 ASGR1 ATP12A ATP6V0A4 AXIN2 AZGP1 BBOX1 BDKRB2 BMF BMP1 BTBD16 C10orf90 C6orf15 CACNG4 CCBE1 CCDC141 CD36 CITED2 CLDN1 CLDN19 CLMB CLMP CMTM8 CNIH3 COL17A1 CPA4 CPM CPO CRISPLD2 CRLF1 CRYBG3 CSF1R CSF2RB CSPG5 CST7 CTSE CYP11A1 CYP1A2 CYP26B1 CYP2B6 CYRIA DAPK2 DDIT4L DDX43 DKK1 DMD DNAJC1 DOCK5 DSC3 DSG3 DUSP1 DUSP6 DUSP9 EDN1 EDN2 EDNRB EGLN3 ELMOD1 EMILIN2 ENC1 ENDOU ENTPD1 EPB41L3 EPB41L4B ESAM EYA1 F3 FAM78A FASLG FBN1 FBXO32 FCRL1 FGF13 FGFR2 FGFRL1 FILIP1L FN1 FOXO6 FRAT1 FRAT2 FZD8 GALNT1 GALNT14 GARNL3 GASK1A GBP7 GCNT1 GDA GFAP GJA5 GLB1L2 GLDC GPC4 GPRC5A GRHL3 HAND1 HERPUD1 HMCN1 HMGA2 HSD17B2 HTR2C HTRA3 HUNK ID2 IFI6 IGFBP3 IL10 IL12A IL1RN IL33 IL6 IL9R INPP5D INSL4 IRAG1 IRS2 ISL1 ISM2 ITGA5 ITGAV ITGB6 IZUMO4 KANK4 KCNJ5 KCNK3 KIAA1755 KIT KRT24 KRT33B KRT6A KSR1 LAIR2 LAYN LBH LGALS13 LGI1 LGMN LHFPL2 LMCD1 LPL LRP2 LTF LUM LVRN LY6G6C MAGI1 MAMDC2 MAML3 MAPK8IP3 MCOLN3 MFAP3L MGAT3 MGLL MGST1 MGST2 MMP1 MMP9 MPIG6B MREG MSX2 MXD4 MYCL MYL3 MYL7 MYLK MYO1D NALF2 NATD1 NAV1 NCCRP1 NFIX NICOL1 NIPAL1 NLRP14 NOG NPAS2 NPAS3 NRP2 OLR1 OVOL1 OXGR1 P4HA2 PADI1 PADI4 PAGE4 PCDH10 PCDH7 PCOLCE2 PCSK4 PCSK5 PDCD1LG2 PDCD4 PDE4B PDE4D PDK1 PDZK1 PDZRN3 PITX1 PLAC8 PLEKHA6 PLEKHM3 PLPPR2 PLXNA2 PPARD PPARGC1A PRKCE PRSS58 PTGER3 PTGFRN PTGS2 PTH1R PTK2B PTPRK PTPRR RAB7B RAP1GAP2 RASD1 RASGRP1 RASGRP3 RCSD1 RDH10 RGS3 RHEBL1 RNF182 RPE65 SACS SAMD11 SAMSN1 SCARB1 SEMA3D SEMA7A SERPINE1 SFRP2 SH3BGRL2 SLC12A3 SLC13A3 SLC22A4 SLC25A29 SLC25A34 SLC26A4 SLC29A3 SLC2A8 SLC40A1 SLC6A2 SLC6A9 SLC7A11 SLC7A7 SLC7A8 SMTNL2 SOBP SOX9 SP6 SPDEF SPNS2 SPNS3 SRMS ST3GAL5 STAT5A SUSD3 SYNPO SYT10 SYT8 TAFA3 TBL1X TBX2 TCF7 TG TGFB2 TGM2 THBS2 TIMP3 TLR3 TLR7 TMEM255B TNFRSF19 TNFRSF25 TNFSF10 TNNI2 TRIM9 TSPAN15 UACA UBALD1 UBALD2 UMODL1 UPK1B USP27X VASN VAV3 VSIR WFDC2 WNT4 WNT7A ZAP70 ZBTB18 ZFHX3 ZNF703 ZNF750 ZNRF3
Column: ioae131.nxml-Table_1-Symbol

Paper: PMC11647102
